Paper: PMC9051129
Gene lists read by software from the paper's tables and supplementary files (Rummagene). Names were converted to human gene symbols, whatever the organism studied; row order is not kept.

Column: 41598_2022_Article_11139.nxml--Gene_symbol
Caption: To construct a PPI network consisting of 137 nodes and **2**  The information of 26 core targetsAKT1IL6TP53TNFVEGFAJUNMYCCASP3MAPK1MAPK8EGFPTGS2EGFRMMP9ESR1CXCL8CCND1CATIL-1βFN1FOSIL10PTENCYCSPPARGRELA
Genes (25): AKT1 CASP3 CAT CCND1 CXCL8 CYCS EGF EGFR ESR1 FN1 FOS IL10 IL6 JUN MAPK1 MAPK8 MMP9 MYC PPARG PTEN PTGS2 RELA TNF TP53 VEGFA
